Gene lists read by software from the paper's tables and supplementary files (Rummagene). Names were converted to human gene symbols, whatever the organism studied; row order is not kept.

Genes (9): CYP2A6 CYP3A4 CYP2E1 CYP2B6 CYP2C19 CYP2D6 CYP2C9 CYP2C8 CYP1A2
Column: ijms-22-13215.nxml--Enzyme
Caption: them to the values obtained from the final frames of the membrane equilibration simulations (**Table 2**)  Statistical analysis of metadynamics simulationsCYP1A2CYP2A6CYP2B6CYP2C8CYP2C9CYP2C19CYP2D6CYP2E1CYP3A4

Paper: PMC8707821
